Paper: PMC6124100
Gene lists read by software from the paper's tables and supplementary files (Rummagene). Names were converted to human gene symbols, whatever the organism studied; row order is not kept.

Column: rsos180117.nxml--number
Caption: of the sizes of the population and the number of hubs are listed in **table 2**  Configurations of the relevant two parameters in the experimentsNS1NS2NS3NS4NS5NS6NS7NS8NS9
Genes (9): BRAF NRAS SOS1 SOS2 KRAS RIT1 LZTR1 RAF1 PTPN11
